Paper: PMC1929156
Source: Rummagene, which extracts columns of genes from supplementary tables. Genes are given as human symbols even where the study used another organism, and not in the table's order.

Column: gb-2007-8-5-r78.nxml--Gene_name
Caption: gene signatures of clusters A and B consisted of 34 and 37 genes (Figure **2**)  Putative transcription factor binding sites of clusters A and B over-expressed in HNSCCCluster AABCC5ARID1AARTS-1ATP1B3BLKCDC42EP4CDH18CDKN2CCKBCPS1FZD1HARSLHBE1HIST1H2ACHIST1H2AMHIST1H2BCHIST1H2BDHIST1H2BJHIST1H2BLHIST1H2BNHIST2H2BEIGFBP2LGALS3BPMATN2MYST3OLFM1PRODHSLC9A3R1TDRD7TGM1THAP11UBADC1XCL1XPACluster BABCG2ACSL5AIF1AKAP12ARID3ABCAT1BIRC2CA9CAP2CROC4DMAP1DNAH11FADS3ICAM1IL6IL8KCNN4KRT18KRT8MLPHPfs2PLK1PORIMINPPP1R12APTPRJRAB17RAD54LRPN2SHANK2SNCGSRPX2STC1STK6TOMM34TXNRD1YAP1ZNF239
Genes (69): IGFBP2, STC1, NHERF1, ICAM1, SNCG, CXCL8, RAB17, DMAP1, KRT18, ZNF239, RAD54L, PPP1R12A, RPN2, AURKA, UBAC1, MATN2, CAP2, PRODH, HBE1, TOMM34, THAP11, IL6, KAT6A, TXNRD1, ABCC5, H2BC13, DNAH11, BLK, ARID3A, H2AC17, BIRC2, CDC42EP4, H2BC21, CDKN2C, GINS2, PTPRJ, BCAT1, H2BC11, OLFM1, ARID1A, YAP1, SRPX2, CA9, MLPH, TMEM123, ACSL5, HARS2, ABCG2, CKB, H2BC5, KRT8, H2AC6, XCL1, TGM1, ERAP1, SHANK2, CDH18, FZD1, AIF1, KCNN4, PLK1, H2BC15, LGALS3BP, CPS1, FADS3, ATP1B3, TDRD7, AKAP12, XPA
